Gene lists read by software from the paper's tables and supplementary files (Rummagene). Names were converted to human gene symbols, whatever the organism studied; row order is not kept.

Genes (878): ABCF2, ABL1, ACAA1, ADARB1, ADNP, ADNP2, AEBP2, AFF4, AGMAT, AHCTF1, AHR, AHRR, AKR1A1, ALX3, ANXA1, ANXA11, APEX1, APEX2, AR, ARG2, ARID3A, ARID3B, ARID5A, ARID5B, ARNT, ARNT2, ASCL2, ASPSCR1, ATF3, ATF4, ATF5, ATF6, ATOH8, BACH1, BACH2, BAD, BANP, BARX2, BATF, BAX, BCL11A, BCL11B, BCL3, BCL6, BDP1, BHLHA15, BHLHE40, BHLHE41, BNC1, BNC2, CANX, CARF, CAT, CBFA2T2, CBFB, CCDC25, CCNT2, CD59, CDC5L, CDK2AP1, CEBPA, CEBPB, CEBPD, CEBPG, CEBPZ, CELF4, CELF6, CENPB, CERS2, CERS3, CERS4, CERS6, CFL2, CHD2, CHURC1, CIC, CKMT1B, CLK1, CLOCK, CNOT4, CNOT6, CPEB1, CPTP, CREB3, CREB3L1, CREB5, CREBZF, CREM, CSNK2B, CUX1, CYB5R1, CYCS, DAB2, DAZAP1, DBP, DDIT3, DDX43, DEAF1, DGCR8, DLX2, DLX3, DLX5, DLX6, DMAP1, DMC1, DMRT2, DNAJC21, DNMT3A, DNTTIP1, DR1, DTL, DUS3L, E2F1, E2F2, E2F3, E2F7, E2F8, EBF4, ECSIT, EDN1, EEF1D, EGR1, EGR2, EGR3, EHF, EIF5A2, ELF1, ELF2, ELF3, ELF4, ELF5, ELK1, ELK3, EN1, ENO1, EP300, EPAS1, ERF, ERG, ESR1, ESR2, ESRRA, ESRRG, ETFB, ETS1, ETS2, ETV1, ETV3, ETV4, ETV5, ETV6, ETV7, EXO5, EXOSC3, EZR, FAAP24, FANK1, FBXL19, FEZ1, FHL2, FOS, FOSB, FOSL1, FOSL2, FOXA1, FOXC1, FOXC2, FOXD1, FOXD2, FOXI1, FOXJ2, FOXJ3, FOXK1, FOXL1, FOXM1, FOXN2, FOXN3, FOXO1, FOXO3, FOXO4, FOXO6, FOXP1, FOXP2, FOXQ1, GADD45A, GAR1, GATA2, GATA3, GATA4, GATA6, GCM1, GLI3, GLI4, GLIS2, GLIS3, GLYCTK, GMEB2, GPAM, GPANK1, GPD1, GRHL1, GRHL2, GRHPR, GSC, GTF2A2, GTF2B, GTF2IRD1, GTF3A, GTF3C5, GTPBP1, GTPBP6, HBP1, HCFC2, HDAC1, HDAC8, HDX, HES1, HES2, HES4, HES6, HES7, HEY2, HHAT, HHEX, HIC2, HIF3A, HIVEP1, HIVEP2, HIVEP3, HLCS, HLF, HMBOX1, HMG20A, HMG20B, HMGA1, HMGA2, HMGB1, HMGB2, HMGB3, HNF4G, HNRNPA0, HNRNPA1, HNRNPH3, HOMEZ, HOXA10, HOXA3, HOXA4, HOXA5, HOXA6, HOXA9, HOXB13, HOXB2, HOXB3, HOXB9, HOXC10, HOXC11, HOXC13, HOXC4, HOXC9, HOXD8, HSF1, HSF4, HSPA1L, HSPA5, HTATIP2, HUNK, ID1, ID2, ID4, IKZF1, IKZF2, IKZF4, IKZF5, IL24, ILF2, IRF5, IRF6, IRF7, IRX1, IRX2, IRX3, IRX4, IRX5, JAZF1, JUN, JUNB, JUND, KCNIP1, KDM2A, KDM4B, KDM4C, KDM5A, KDM7A, KIF22, KLF10, KLF11, KLF12, KLF13, KLF15, KLF16, KLF2, KLF3, KLF4, KLF5, KLF6, KLF7, KLF8, KLF9, KMT2A, LARP4, LAS1L, LCORL, LEF1, LHX2, LMO2, LSM6, LTF, LUZP1, LUZP2, MAF, MAFB, MAFF, MAFG, MAFK, MAGEF1, MAGOH, MAZ, MBTPS2, MCTP2, MED30, MEF2A, MEF2B, MEF2C, MEF2D, MEIS1, MEIS2, MEIS3, MELK, MESP1, MEX3C, MGA, MITF, MLX, MLXIPL, MNT, MNX1, MORN1, MRPL2, MSI1, MSI2, MSRB3, MSX2, MTF1, MXD1, MXD3, MXD4, MYB, MYBL2, MYC, MYCN, MYEF2, MYLK, NCALD, NCBP2, NCOR2, NELFB, NF1, NFAT5, NFATC1, NFATC2, NFATC4, NFE2L1, NFE2L3, NFIA, NFIB, NFIC, NFIL3, NFIX, NFKB1, NFYA, NFYB, NKX2-2, NKX2-8, NME1, NMRAL1, NONO, NPAS2, NPDC1, NR1D1, NR1D2, NR1H2, NR2C2, NR2E3, NR2F2, NR2F6, NR3C1, NR3C2, NR4A1, NR4A2, NR4A3, NR6A1, NRF1, NUCB1, ODC1, ONECUT2, OSR1, OTUD4, OVOL1, OVOL2, P4HB, PARP1, PAX2, PAX9, PBX1, PBX3, PBX4, PCK2, PDLIM5, PDS5A, PEG3, PGR, PHF21A, PHF8, PHLDA2, PIR, PITX1, PKM, PKNOX2, PLAG1, PLAGL1, PLAGL2, POLD2, POLE3, POLE4, POU2F1, POU2F2, POU2F3, POU3F1, POU5F1B, POU6F1, PPARD, PPARG, PPP1R10, PQBP1, PRDM1, PRDM10, PRDM11, PRDM15, PRDM4, PRDM5, PRDX5, PRKAA2, PRNP, PROX1, PRRX1, PRRX2, PSMA6, PSMC2, PSMD12, PTPMT1, PURA, RAB14, RAB18, RAB2A, RAD21, RAN, RARA, RARB, RARG, RB1, RBBP9, RBFOX2, RBM17, RBM22, RBM3, RBM42, RBM7, RBM8A, RBMS1, RBPJL, REL, REST, RFC2, RFC3, RFX2, RFX3, RFX7, RFXANK, RHOXF1, RIOK2, RLF, RNASEH2C, RNF114, RORA, RORB, RORC, RPL35, RPL6, RPP25, RPS10, RPS4X, RPS6KA5, RUFY3, RUNX1, RUNX2, RUNX3, RUVBL1, SATB1, SCAND1, SCMH1, SCX, SEMA4A, SETBP1, SETDB1, SF3B1, SFT2D1, SIM2, SIN3A, SIX1, SIX4, SMAD3, SMAD5, SMAD7, SMAD9, SMARCA5, SMARCC1, SMC3, SMUG1, SNAI2, SNAPC5, SND1, SNRPB2, SOD1, SOX10, SOX11, SOX13, SOX15, SOX2, SOX4, SOX5, SOX6, SOX7, SOX8, SOX9, SP110, SP4, SP5, SPAG7, SPATS2, SPDEF, SPR, SRBD1, SREBF1, SREBF2, SRF, SRP9, SRRM3, SSBP3, SSRP1, STAT1, STAT5A, STAT5B, STK40, STUB1, SUCLG1, TAF1, TAF1A, TAF7, TAF9, TAGLN2, TBX1, TBX18, TBX19, TBX2, TBX3, TCEAL2, TCF12, TCF4, TCF7L1, TCF7L2, TCFL5, TEAD1, TEAD2, TEAD3, TEAD4, TERF1, TFAM, TFAP2A, TFAP2B, TFCP2, TFCP2L1, TFDP1, TFDP2, TFEB, TFF3, TGIF1, TGIF2, THAP1, THAP12, THAP5, THRA, THRB, TIGD2, TIGD5, TIGD7, TIMELESS, TIMM8A, TOB2, TOPORS, TP63, TP73, TPI1, TPPP, TRAF4, TRIB1, TRIB2, TRIB3, TRIM21, TRIM28, TRMO, TRMT1, TRPS1, TSN, TSNAX, TWIST2, U2AF1, UBB, UBE2V1, UBTF, UBXN1, UGP2, UQCRB, USF1, USF2, UTP18, VAMP3, VDR, VEZF1, VPS4B, VPS72, XBP1, XG, YBX1, YEATS4, YOD1, YWHAE, YY1, ZBED1, ZBTB11, ZBTB16, ZBTB18, ZBTB2, ZBTB20, ZBTB26, ZBTB35, ZBTB38, ZBTB4, ZBTB41, ZBTB43, ZBTB46, ZBTB5, ZBTB6, ZBTB7B, ZBTB7C, ZCCHC14, ZDHHC5, ZEB1, ZFHX2, ZFHX3, ZFP30, ZFP37, ZFP57, ZFP90, ZFX, ZHX1, ZHX2, ZHX3, ZIC2, ZKSCAN1, ZKSCAN5, ZKSCAN8, ZMAT2, ZMAT4, ZNF10, ZNF107, ZNF117, ZNF121, ZNF124, ZNF133, ZNF138, ZNF14, ZNF141, ZNF154, ZNF155, ZNF165, ZNF169, ZNF177, ZNF180, ZNF182, ZNF189, ZNF19, ZNF20, ZNF208, ZNF212, ZNF215, ZNF217, ZNF22, ZNF224, ZNF226, ZNF23, ZNF233, ZNF235, ZNF236, ZNF24, ZNF248, ZNF250, ZNF251, ZNF254, ZNF257, ZNF26, ZNF266, ZNF267, ZNF274, ZNF276, ZNF281, ZNF286A, ZNF300, ZNF316, ZNF319, ZNF32, ZNF320, ZNF324, ZNF329, ZNF331, ZNF334, ZNF335, ZNF337, ZNF33B, ZNF345, ZNF354B, ZNF354C, ZNF358, ZNF367, ZNF383, ZNF385A, ZNF398, ZNF407, ZNF41, ZNF410, ZNF417, ZNF423, ZNF430, ZNF431, ZNF432, ZNF438, ZNF439, ZNF44, ZNF440, ZNF441, ZNF442, ZNF445, ZNF460, ZNF467, ZNF470, ZNF471, ZNF480, ZNF483, ZNF484, ZNF486, ZNF490, ZNF493, ZNF500, ZNF503, ZNF507, ZNF516, ZNF519, ZNF521, ZNF524, ZNF529, ZNF530, ZNF532, ZNF540, ZNF546, ZNF549, ZNF550, ZNF551, ZNF552, ZNF555, ZNF559, ZNF562, ZNF564, ZNF565, ZNF57, ZNF574, ZNF579, ZNF580, ZNF581, ZNF583, ZNF585B, ZNF586, ZNF589, ZNF592, ZNF594, ZNF597, ZNF598, ZNF599, ZNF600, ZNF606, ZNF611, ZNF616, ZNF621, ZNF622, ZNF623, ZNF625, ZNF626, ZNF627, ZNF630, ZNF639, ZNF654, ZNF66, ZNF664, ZNF670, ZNF672, ZNF675, ZNF676, ZNF678, ZNF681, ZNF69, ZNF695, ZNF697, ZNF699, ZNF700, ZNF701, ZNF706, ZNF708, ZNF709, ZNF710, ZNF711, ZNF713, ZNF714, ZNF718, ZNF721, ZNF726, ZNF727, ZNF730, ZNF736, ZNF740, ZNF749, ZNF75A, ZNF75D, ZNF763, ZNF768, ZNF780A, ZNF780B, ZNF782, ZNF784, ZNF785, ZNF787, ZNF791, ZNF8, ZNF800, ZNF805, ZNF81, ZNF814, ZNF823, ZNF827, ZNF83, ZNF830, ZNF841, ZNF844, ZNF853, ZNF880, ZNF90, ZNF98, ZSCAN16, ZSCAN22, ZSCAN23, ZXDC
Column: FEB2-599-3124-s010.xlsx-S2-_sign_regulons_pseudobulk-TF_name

Genes (45): APEX2, ATP6V0E2, CCDC25, CD8B, CKMT1B, COX4I2, DMRT3, DNAAF1, ECSIT, FABP7, GLI2, GLI4, GRHPR, GSTA1, GTF3A, HAS2, HOXA10, ING4, MAGEF1, MRPL2, MRPS25, NKX1-2, NMRAL1, OCIAD2, PDX1, PHKG1, POLE4, RFXANK, SKAP1, SNAPC5, STUB1, TACC3, TBX1, TRIM63, TSNAX, UBP1, VAMP3, ZBP1, ZNF23, ZNF239, ZNF415, ZNF672, ZNF676, ZNF74, ZNF805
Column: FEB2-599-3124-s010.xlsx-S3_-_top50_targets_regulons_ZN-TARGET

Genes (46): AIP, AKAP5, ASH2L, ATP2A3, ATP6V0E2, BNC1, C7, CCDC88A, CCND2, CEACAM21, CRTC2, CTBP1, DTL, ENTPD1, ETV7, GFI1B, GPC3, GPD1, HLTF, IFI44, IL1R2, MEX3C, MGA, MYB, NFE2L1, NR2F6, PLEKHB1, RAB39B, RUVBL1, SAA2, SIM1, TESPA1, TIPE2, TNFSF14, TP73, UNC13D, UTP18, ZDHHC15, ZFP2, ZNF134, ZNF529, ZNF532, ZNF559, ZNF714, ZSCAN26, ZSCAN9
Column: FEB2-599-3124-s010.xlsx-S3_-_top50_targets_regulons_ZN-TARGET_1

Genes (43): AGR2, AHRR, ANXA2R, ASCL2, BEX5, BST2, CALML5, CP, CRIP1, CTHRC1, CXCL1, CXCL17, DUSP6, ETV1, FGFBP1, GLYATL2, HES6, HOXB2, HSPA6, HUNK, IFI27, IFI6, IRF7, KMO, MUCL1, MZB1, PAX7, PAX9, PLAAT4, PPP1R1A, S100A8, S100A9, SCGB1D2, SCGB2A2, SPDEF, TFAP2B, TNFSF10, TRIB3, TZMP1, ZDHHC24, ZNF222, ZNF536, ZNF662
Column: FEB2-599-3124-s010.xlsx-S3_-_top50_targets_regulons_ZN-TARGET_2

Genes (49): ALDOC, ARHGEF6, BTN3A3, CCL19, CCL22, CHSY3, CLPSL2, DUS3L, ETV4, FAAP24, FABP7, FOXA1, HMG20B, MEIS3, MITF, MYEF2, NR0B1, PADI2, PCDH11X, PEG3, PRKACB, RPP25, SLCO2B1, SNCG, ST8SIA1, TCFL5, TFF3, TIGD6, USF1, VNN1, ZFP1, ZNF169, ZNF20, ZNF205, ZNF333, ZNF414, ZNF461, ZNF513, ZNF549, ZNF566, ZNF624, ZNF658, ZNF672, ZNF714, ZNF777, ZNF846, ZNF880, ZNF93, ZSCAN25
Column: FEB2-599-3124-s010.xlsx-S3_-_top50_targets_regulons_ZN-TARGET_3

Genes (871): ABCF3, ABHD11, ACAT2, ACP1, ACTB, ACTG1, ACTR1B, ADI1, AHCY, AIFM1, AIP, AKTIP, ALDH9A1, ALG5, AMZ2, ANAPC11, ANAPC15, ANAPC16, ANXA1, ANXA7, AP1M2, AP1S1, AP2M1, AP2S1, AP3S1, APEX1, APRT, ARF1, ARHGDIB, ARL16, ARL6IP4, ARLN, ARMC10, ARMC6, ARPC1A, ARPC2, ARPC5, ASH2L, ASRGL1, ATG3, ATG4C, ATIC, ATOX1, ATP2C2, ATP5F1A, ATP5F1B, ATP5F1C, ATP5F1E, ATP5IF1, ATP5MC1, ATP5MC3, ATP5ME, ATP5MF, ATP5MG, ATP5MJ, ATP5MK, ATP5PB, ATP5PD, ATP5PF, ATP5PO, ATP6V0E1, ATP6V0E2, ATPAF1, ATRAID, AURKAIP1, B2M, B4GALT2, B4GALT7, BABAM1, BAG1, BANF1, BBLN, BBOX1, BET1, BOLA3, BPHL, BRI3, BRK1, BTF3, BUD31, C12orf57, C12orf75, C17orf58, C19orf53, C1QBP, C1orf122, C22orf39, C5orf63, C9orf78, CALB2, CALM2, CALM3, CALML5, CAMLG, CAPZB, CARD16, CARHSP1, CARS2, CASP1, CBR1, CCDC25, CCDC90B, CCNQ, CCT3, CCT7, CCT8, CD24, CD74, CDC123, CDC37, CDK16, CENPX, CFL1, CHCHD10, CHCHD2, CHCHD4, CHCHD7, CHLSN, CHMP5, CHMP6, CHPT1, CIB1, CIMAP1B, CISD3, CLNS1A, CLTA, CLYBL, CMAS, CMPK1, CNBP, CNIH1, COA5, COG4, COMMD2, COMMD6, COMMD8, COPE, COPG1, COPS6, COPS9, COQ6, COQ9, COX17, COX4I1, COX5A, COX5B, COX6A1, COX6B1, COX6C, COX7A2, COX7A2L, COX7B, COX7C, COX8A, COXFA4, CPNE2, CRABP2, CRYAB, CSNK2B, CSTB, CTBS, CTDNEP1, CTNNBIP1, CTSH, CTU2, CUTA, CYB5R2, CYC1, DAP, DBI, DCAF11, DCK, DCTN3, DCTN6, DDB2, DDOST, DDT, DDX1, DDX49, DEFB1, DENND2D, DERA, DGCR6L, DHPS, DHRS1, DHRS4, DHRS4L2, DLD, DMAC1, DMAC2L, DMAP1, DNAJB6, DNAL4, DNPH1, DPM3, DPY30, DRAM2, DSTN, DTD1, DTYMK, DUSP22, DUSP23, DUT, DYNLL1, DYNLRB1, DYNLT1, EBNA1BP2, ECH1, ECHS1, EEF1A1, EEF1AKMT1, EEF1D, EFCAB11, EI24, EID1, EIF1, EIF2AK1, EIF2B1, EIF2D, EIF2S2, EIF2S3, EIF3D, EIF3E, EIF3F, EIF3G, EIF3H, EIF3I, EIF3J, EIF3K, EIF3L, EIF4EBP1, EIF6, ELOB, ELOC, ELOF1, ELP6, EMC2, ENO1, ENY2, EPHX2, ERAL1, ERG28, ERGIC3, ERH, ETFB, ETHE1, EXOSC1, EXOSC5, FAM120AOS, FAM162A, FAM32A, FAM3A, FAM89B, FASTK, FAU, FBL, FDPS, FIBP, FKBP1A, FLYWCH2, FMC1, FTL, FUOM, FXN, FXYD3, GABARAPL2, GADD45GIP1, GAPDH, GCDH, GCSH, GET1, GET3, GHITM, GIPC1, GLRX5, GLTP, GNB2, GNG5, GOSR2, GPN1, GSTK1, GSTO1, GTF2A2, GTF3A, GTPBP8, GUK1, GUSB, H3-3A, HADH, HAX1, HDAC6, HDDC2, HEBP1, HEBP2, HIGD2A, HINT1, HINT2, HLA-A, HLA-B, HLA-C, HLA-DMA, HLA-DPA1, HLA-DQB1, HLA-DRA, HLA-DRB1, HLA-DRB5, HLA-E, HLA-F, HMG20B, HMGB1, HMGB3, HMGN1, HMGN2, HMGN3, HNRNPA1, HSBP1, HSBP1L1, HSP90AB1, HSPE1, IDH2, IDH3G, IER3IP1, IFI27L1, IFITM3, IMP3, IMPACT, IMPDH2, IRAK1, ISCA2, ISOC2, ITGB3BP, JMJD8, JTB, KARS1, KLHDC3, KXD1, LACTB2, LAMTOR1, LAMTOR4, LAMTOR5, LAPTM4A, LCMT1, LDHB, LHPP, LSM1, LSM3, LSM4, LSM6, LSM7, LTAP1, LY6D, LY6E, LYPLA1, LYPLA2, LYRM1, LYRM7, MAGOHB, MALSU1, MAP3K13, MARCKSL1, MCRIP2, MCTS1, MDH1, MDH2, MEA1, MECR, METTL23, METTL26, METTL9, MFGE8, MGMT, MGST1, MGST3, MICOS10, MIF, MMADHC, MORF4L1, MPI, MPST, MRPL11, MRPL12, MRPL13, MRPL2, MRPL20, MRPL24, MRPL28, MRPL3, MRPL30, MRPL34, MRPL36, MRPL40, MRPL43, MRPL46, MRPL51, MRPL52, MRPL57, MRPL58, MRPS11, MRPS12, MRPS14, MRPS15, MRPS16, MRPS17, MRPS18A, MRPS18B, MRPS18C, MRPS21, MRPS33, MRPS34, MRPS7, MTCH1, MTCH2, MTFR1L, MTHFD1, MTIF2, MYL12A, MYL12B, MZT2A, MZT2B, NAA10, NAA38, NACA, NANS, NAXE, NCOA4, NDRG2, NDUFA1, NDUFA11, NDUFA12, NDUFA2, NDUFA9, NDUFAB1, NDUFAF3, NDUFAF8, NDUFB1, NDUFB10, NDUFB11, NDUFB2, NDUFB4, NDUFB5, NDUFB6, NDUFB7, NDUFB8, NDUFC2, NDUFS3, NDUFS5, NDUFS6, NDUFS8, NDUFV1, NEDD8, NENF, NHP2, NIPSNAP2, NIPSNAP3A, NIT1, NIT2, NME1, NMI, NMRAL1, NOB1, NOL7, NOP10, NOPCHAP1, NOSIP, NPC2, NPM1, NSMCE4A, NTHL1, NUB1, NUDT19, NUDT21, NUDT8, NXT2, OAT, OGFOD3, OLA1, OSGEP, OST4, OSTC, OSTF1, OXA1L, P4HB, PABPC1, PABPC4, PAPSS1, PARL, PCBD1, PDAP1, PDCD5, PDCD6, PDHA1, PDXK, PDZD11, PDZK1IP1, PEA15, PET100, PEX19, PEX2, PFKL, PFN1, PGAP2, PGK1, PGP, PHB1, PHB2, PHGDH, PIGF, PIGK, PIGP, PIGV, PIN4, PMF1, PNKD, PNPLA4, POLD2, POLR2C, POLR2G, POLR2I, POLR2J, POLR3GL, POLR3H, POLR3K, POMP, POP4, POP5, PPA1, PPDPF, PPIA, PPIB, PPIE, PPP1CA, PPP1R11, PPP1R14B, PPP1R1A, PRDX1, PRDX2, PRDX3, PRDX4, PRDX6, PREB, PRELID1, PRPF31, PRPS2, PRXL2A, PSMA2, PSMA5, PSMA7, PSMB1, PSMB2, PSMB3, PSMB4, PSMB5, PSMC1, PSMC2, PSMD4, PSMD8, PSME1, PSME2, PSME3IP1, PSMG1, PSMG2, PSMG4, PTGES3, PTMA, PTPMT1, PXMP2, PYCARD, PYCR1, PYCR2, QARS1, RAB1B, RAB25, RAB2A, RAB3D, RAB5C, RAB5IF, RAB8A, RAC1, RACK1, RAD23A, RAD51C, RAN, RBFA, RBIS, RBP1, RBX1, RCC1L, REXO2, RFXANK, RGS10, RHOA, RITA1, RMDN1, RNASEH2C, RNF135, RNF167, RNF181, RNF187, RNF7, ROMO1, ROPN1B, RPA3, RPL10, RPL10A, RPL11, RPL12, RPL13, RPL13A, RPL15, RPL18, RPL18A, RPL21, RPL22, RPL23, RPL23A, RPL24, RPL26, RPL27, RPL27A, RPL28, RPL29, RPL3, RPL30, RPL31, RPL32, RPL34, RPL35, RPL35A, RPL36, RPL36A, RPL37, RPL37A, RPL38, RPL39, RPL4, RPL41, RPL5, RPL6, RPL7, RPL8, RPL9, RPLP0, RPLP1, RPLP2, RPS11, RPS12, RPS13, RPS14, RPS15, RPS15A, RPS16, RPS17, RPS18, RPS19, RPS19BP1, RPS2, RPS20, RPS21, RPS23, RPS24, RPS25, RPS27, RPS27A, RPS27L, RPS28, RPS29, RPS3, RPS3A, RPS4X, RPS5, RPS6, RPS7, RPS8, RPS9, RPSA, RRAGA, RRP1B, RRP7A, RSL1D1, RSL24D1, RTF2, RTL8A, RTRAF, RUVBL1, S100A11, S100A14, S100A16, S100A8, S100A9, SAMM50, SAP18, SARS1, SDCBP, SDHAF3, SDHB, SDHC, SEC11C, SEC13, SEC61B, SEC61G, SELENOM, SEM1, SEPHS1, SERBP1, SERF2, SERP1, SF3B5, SF3B6, SH3BGRL3, SHKBP1, SHMT2, SIRT2, SKP1, SLC25A1, SLC25A10, SLC25A23, SLC25A4, SLC25A5, SLC25A6, SLC2A4RG, SLC39A4, SLIRP, SMARCB1, SMARCD2, SMCO4, SMIM19, SMIM26, SMIM30, SMIM7, SMS, SNAP29, SNAP47, SNAPC5, SNRPA1, SNRPB, SNRPC, SNRPD2, SNRPD3, SNU13, SNUPN, SNX3, SOD1, SRD5A3, SRM, SRP14, SRP68, SRP72, SRP9, SRSF8, SRSF9, SSBP1, SSR2, SSR3, SSR4, ST13, STEAP3, STMP1, STRAP, STX10, SUB1, SUCLG1, SUMO1, SUMO2, SUSD4, SVIP, SWI5, SYT17, TALDO1, TBC1D7, TCEA1, TCEA2, TCEAL8, TDRKH, TECR, TEN1, THOC5, THOC7, TIMM10, TIMM13, TIMM50, TMA7, TMED2, TMED3, TMEM101, TMEM106C, TMEM134, TMEM14B, TMEM14C, TMEM167A, TMEM205, TMEM243, TMEM256, TMEM258, TMEM59, TMEM70, TMEM9B, TMSB10, TMSB4X, TOMM20, TOMM7, TPD52L1, TPI1, TPM1, TPMT, TRAPPC2L, TRAPPC6A, TRIR, TRMT112, TSEN15, TSLIG1, TSLIG3C, TSN, TSNAX, TSPO, TSR3, TSTD1, TUBA1B, TUFM, TXN, TXN2, TXNDC17, TXNL1, TXNL4A, UBA52, UBAC1, UBB, UBE2D2, UBE2L3, UBL5, UBL7, UCK1, UFC1, UNC93B1, UNG, UQCC2, UQCC5, UQCR10, UQCR11, UQCRB, UQCRC2, UQCRFS1, UQCRH, UQCRQ, UROS, UXT, VAMP4, VAMP7, VCF2, VDAC1, VDAC2, VKORC1, VPS29, VPS35, WDR18, WDR4, WDR83OS, XPNPEP1, YBX1, YBX3, YWHAB, YWHAQ, ZBED11, ZCRB1, ZDHHC16, ZDHHC24, ZDHHC4, ZFAND1, ZFPL1, ZNF32, ZNF706, ZNHIT1
Column: FEB2-599-3124-s010.xlsx-S5_-_common_markers_aneu_MLLs-names

Paper: PMC12599593
